Paper: PMC8665634
Gene lists read by software from the paper's tables and supplementary files (Rummagene). Names were converted to human gene symbols, whatever the organism studied; row order is not kept.

Column: 12864_2021_8147_MOESM1_ESM.xls-dataset-Unnamed_1; 12864_2021_8147_MOESM1_ESM.xls-6h_synergistic_response-Unnamed_1
Caption: In total, **1**  Additional File 1. Datasets corresponding to all differentially expressed genes in response to aphids for the two time points analyzed (Tab 1: full dataset; tab2: 6 h synergistic response)
Genes (5): C2, C3, C4A, C5, C6
